Gene lists read by software from the paper's tables and supplementary files (Rummagene). Names were converted to human gene symbols, whatever the organism studied; row order is not kept.

Genes (10): SLC2A4, SREBF1, UCP3, MYH7, FASN, MEF2A, MYH1, CPT1A, IRS1, ACACA
Column: skaf203.nxml-Table_2-Gene_symbol

Paper: PMC12267149
